Paper: PMC5898025
Gene lists read by software from the paper's tables and supplementary files (Rummagene). Names were converted to human gene symbols, whatever the organism studied; row order is not kept.

Column: main.nxml--Gene
Caption: 1, Supplementary Table 1. These SNPs represented 28 independent loci including 14 newly-identified loci (**Table 2**)  Summary of the 28 loci associated with broadly-defined headacheLRP1-STAT6-SDR9C7FHL5-UFL1TRPM8-HJURPPHACTR1LINC02210-CRHR1-MAPTIntergenicMEF2DASTN2CAMK1DPRDM16NUFIP2MRVI1BTN2A2MYO1HIFT81NOL4LCFDP1PTBP2FXNATG13MACF1
Genes (16): ASTN2, ATG13, BTN2A2, CAMK1D, CFDP1, FXN, IFT81, IRAG1, MACF1, MEF2D, MYO1H, NOL4L, NUFIP2, PHACTR1, PRDM16, PTBP2

Column: mmc2.xlsx-magma_genes-Gene_Symbol
Caption: 160 with a P < 3 × 10− 6 (0.05/19436) are included in the **Supplementary Table 2**  Supplementary Table 2Significant genes based on the gene analysis by MAGMA integrated in FUMA
Genes (156): AADAT, AARSD1, ABT1, ACKR5, ADAMTSL4, AMBRA1, AMPD1, ANAPC7, ARHGAP1, ARHGAP27, ARL17B, ASTN2, ASXL1, ATG13, ATXN1L, BAG6, BTBD16, BTBD18, BTN1A1, BTN2A1, BTN2A2, BTN3A2, C1orf54, CAMK1D, CARF, CCDC27, CCND2, CFDP1, CHRM4, CIART, CKAP5, CLEC16A, CPS1, CRHR1, DENND2C, DGKZ, DMRTA2, ECM1, EHMT2, EIF5B, ERBB3, ERI1, F2, FAF1, FAM216A, FGF6, FHL5, FOXP1, FOXP2, FTO, FUT7, FUT9, FXN, GALNT16, GPN3, H2AC13, H2AC15, H2BC13, H2BC14, H2BC15, H3C10, HARBI1, HJURP, HSPA4, HTRA1, HVCN1, ICA1L, IFI35, INSRR, IST1, KANSL1, KIF3B, LRCH1, LRFN1, LRP1, LRRC37A, LRRC47, MACF1, MAP3K12, MAPK1, MAPK9, MAPT, MDK, MED19, MEF2D, MFAP3L, MFHAS1, MMAB, MRPS21, MYO1A, MYO1H, MYO9A, NAB2, NCAM1, NEMP1, NEU1, NOL4L, NPDC1, NR2C2AP, NSF, NTRK1, NUP210L, ONECUT2, PABPC4, PAPPA2, PHACTR1, PLEKHA1, PLEKHM1, POC5, PPP1CC, PPP1R3B, PRCC, PRDM16, PRPF3, PRRC2A, PTBP2, PTGES3L, PTGES3L-AARSD1, PTPN11, RAD9B, RAI1, REV1, RPL27, RPP21, RPRD2, RUNDC1, SAPCD1, SCAI, SDHAF2, SDR9C7, SERPING1, SH2D2A, SLC44A4, SMIM1, SPPL2C, SRRM2, STAT6, STH, TAC3, TARS2, TJP2, TM9SF4, TMEM170A, TMX2, TRIM31, TRPM8, TXNDC9, UFL1, VAT1, WDR12, WNT3, ZBTB37, ZBTB39, ZCCHC2, ZNF408, ZNF821

Column: mmc1.xlsx-Supplementary_table_1-nearest_Gene
Caption: SNPs which reached GWAS significance of P < 5 × 10− 8 (Fig. 1, **Supplementary Table 1**)  Supplementary Table 1A summary of 3343 GWAS significant SNPs
Genes (66): ACKR5, AMBRA1, ARHGAP27, ARL17B, ARMS2, ASTN2, ATG13, ATP2A2, BTBD16, BTN2A1, BTN2A2, BTN3A1, BTN3A2, BTN3A3, C12orf76, CAMK1D, CDKN2C, CFDP1, CHRM4, CIART, COXFA4L2, CRHR1, DGKZ, ECM1, FAF1, FGF6, FHL5, FXN, HARBI1, HJURP, HTRA1, IFT81, IRAG1, KANSL1, LRP1, MACF1, MAPT, MEF2D, MRPS21, MYO1A, MYO1H, NAB2, NEMP1, NOL4L, NSF, NUFIP2, PHACTR1, PLEKHA1, PLEKHM1, PPTC7, PRDM16, PRPF3, PTBP2, RDH16, RPRD2, SDR9C7, SPPL2C, STAT6, STH, TAC3, TARS2, TRPM8, UFL1, VPS29, WNT3, ZCCHC2
